Paper: PMC11279473
Gene lists read by software from the paper's tables and supplementary files (Rummagene). Names were converted to human gene symbols, whatever the organism studied; row order is not kept.

Column: v1.xml-Table_3-Gene
Genes (29): TENM3, ADAMTS9, ARHGAP32, MEST, EPB41L3, SERPINB1, MAP3K5, CD4, PRF1, CECR2, CREB3L3, AIF1L, EDNRB, TFPI, DPP6, MSR1, UTS2, H1-2, CTBP2, ZMYM4, SERPINA9, TMEM119, CBLN2, PTGER2, PNLDC1, RIMS2, CAND2, SERPINA1, JSRP1
